Paper: PMC6699114
Source: Rummagene, which extracts columns of genes from supplementary tables. Genes are given as human symbols even where the study used another organism, and not in the table's order.

Column: mental_v6i8e14029.nxml--Child
Caption: additional family had a malfunctioning prototype and has been removed from the main analysis. **Table 1**  Overview of child demographics and the labels they associated with the prototypeC1C2C3C4C5C6C7C8aC8bC9C10
Genes (8): C12orf57, C2, C3, C4A, C5, C6, C7, C9
